Paper: PMC10419969
Gene lists read by software from the paper's tables and supplementary files (Rummagene). Names were converted to human gene symbols, whatever the organism studied; row order is not kept.

Column: v1.xml-Table_1-Gene
Genes (15): PTPRC, CXCL8, IL6, AMH, CEBPB, FSHR, STAR, HDAC1, ACTB, CYP17A1, GAPDH, HDAC10, CYP19A1, LHCGR, HSD17B1
